Paper: PMC13681322 (part 2 of 2)
Source: Rummagene, which extracts columns of genes from supplementary tables. Genes are given as human symbols even where the study used another organism, and not in the table's order.

Column: mmc6.xlsx-Sheet1-Unnamed_1
Genes (219): AGAP3, AKIRIN2, AMBRA1, AMFR, AMN1, ANAPC1, ANAPC10, ANAPC16, ANAPC5, ANAPC7, APC, APPBP2, ARIH2, ARMC8, ASCC2, ASCC3, ATE1, ATF6, ATXN3, BAG6, BIRC2, BRINP1, BTRC, CALR, CANX, CCDC47, CDC16, CDC26, CDC27, CLOCK, COP1, CRBN, CSNK1A1, CTNNB1, CUL1, CUL2, CUL3, CUL4A, CUL4B, CUL5, DCAF1, DDB1, DDI2, DDIT3, DERL1, DERL2, DNAJC10, ECPAS, EDEM3, EPM2A, ERCC8, ERLEC1, ERLIN1, FAF1, FAF2, FBXL13, FBXL17, FBXL18, FBXL2, FBXL20, FBXL3, FBXL4, FBXL5, FBXO11, FBXO17, FBXO22, FBXO3, FBXO31, FBXO38, FBXO7, FBXO9, FBXW11, FBXW4, FBXW7, GAN, GSK3B, HERC2, HERPUD1, HM13, HSP90B1, HUWE1, IFT80, ITCH, IVNS1ABP, JKAMP, KBTBD2, KCMF1, KCTD13, KLHDC1, KLHDC10, KLHDC2, KLHL15, KLHL18, KLHL2, KLHL20, KLHL22, KLHL23, KLHL24, KLHL28, KLHL29, KLHL4, KLHL7, KLHL8, LTN1, MAN1A2, MARCHF6, MDM2, MTM1, NEDD4L, NEMF, NFE2L2, NHLRC3, NPLOC4, NSFL1C, OS9, PCBP2, PCNP, PJA2, PLAA, PPP2CB, PPP2R5C, PRKN, PSMA1, PSMA3, PSMA6, PSMA7, PSMB1, PSMB7, PSMC1, PSMC2, PSMC6, PSMD1, PSMD11, PSMD12, PSMD13, PSMD14, PSMD4, PSMD7, PSME4, PSMF1, RAD23A, RAD23B, RBX1, RFFL, RHBDD1, RHOBTB3, RMND5A, RMND5B, RNF10, RNF103, RNF121, RNF145, RNF170, RNF185, RNF216, RNF34, RNF4, SEC61B, SEL1L, SEM1, SH3BGRL, SIAH1, SIRT1, SIRT2, SKP1, SMURF1, SMURF2, SOCS6, SOCS7, SPOP, SPOPL, SPSB2, SPSB3, STT3B, TBL1X, TBL1XR1, TMEM67, TRIM13, TRIM2, TRIM25, TRIM26, TRIM9, TRIP12, TRIP4, TRPC4AP, UBE2A, UBE2B, UBE2D1, UBE2D3, UBE2G1, UBE2G2, UBE2H, UBE2J1, UBE2N, UBE2W, UBE3A, UBE3D, UBE4A, UBE4B, UBQLN1, UBR1, UBR2, UBR3, UBR4, UBR5, UBR7, UBXN2A, UBXN2B, UBXN4, UBXN7, UCHL1, USP14, VCP, WDR26, WWP1, WWP2, ZNRF1, ZNRF2, ZSWIM8

Column: mmc6.xlsx-Sheet1-Unnamed_4
Genes (282): AGAP3, AKIRIN2, AMBRA1, AMFR, AMN1, ANAPC1, ANAPC10, ANAPC16, ANAPC4, ANAPC5, ANAPC7, ANKZF1, APC, APC2, APPBP2, ARIH2, ARMC8, ARRB1, ASCC2, ASCC3, ATE1, ATF6, ATXN3, BAG6, BFAR, BIRC2, BRINP1, BRSK2, BTRC, CALR, CANX, CCDC47, CDC16, CDC23, CDC26, CDC27, CDC34, CLOCK, COP1, CRBN, CSNK1A1, CTNNB1, CUL1, CUL2, CUL3, CUL4A, CUL4B, CUL5, DCAF1, DCAF12, DDB1, DDI2, DDIT3, DERL1, DERL2, DMAC2, DNAJB12, DNAJB2, DNAJC10, ECPAS, EDEM2, EDEM3, EPM2A, ERCC8, ERLEC1, ERLIN1, FAF1, FAF2, FAM8A1, FBXL13, FBXL14, FBXL17, FBXL18, FBXL2, FBXL20, FBXL3, FBXL4, FBXL5, FBXO11, FBXO17, FBXO22, FBXO3, FBXO31, FBXO38, FBXO44, FBXO7, FBXO9, FBXW11, FBXW4, FBXW7, FEM1B, FEM1C, GAN, GID8, GSK3A, GSK3B, HERC2, HERPUD1, HM13, HSP90B1, HSPA5, HUWE1, IFT80, ITCH, IVNS1ABP, JKAMP, KAT5, KBTBD2, KBTBD3, KCMF1, KCTD13, KLHDC1, KLHDC10, KLHDC2, KLHL12, KLHL15, KLHL18, KLHL2, KLHL20, KLHL22, KLHL23, KLHL24, KLHL28, KLHL29, KLHL3, KLHL4, KLHL41, KLHL42, KLHL7, KLHL8, LRRC75A, LTN1, MAEA, MAN1A2, MAN1C1, MARCHF6, MDM2, MIDN, MTA1, MTM1, NAGLU, NEDD4L, NEMF, NFE2L2, NHLRC3, NPLOC4, NSFL1C, OS9, PCBP2, PCNP, PELI1, PEX10, PJA2, PLAA, PPP2CB, PPP2R5C, PRKN, PSMA1, PSMA2, PSMA3, PSMA4, PSMA5, PSMA6, PSMA7, PSMB1, PSMB2, PSMB5, PSMB7, PSMC1, PSMC2, PSMC4, PSMC6, PSMD1, PSMD11, PSMD12, PSMD13, PSMD14, PSMD3, PSMD4, PSMD7, PSMD8, PSME4, PSMF1, RAD23A, RAD23B, RBCK1, RBX1, RFFL, RHBDD1, RHBDD2, RHOBTB3, RMND5A, RMND5B, RNF10, RNF103, RNF121, RNF139, RNF145, RNF170, RNF185, RNF216, RNF34, RNF4, RNF41, RNF7, SEC61B, SEL1L, SELENOS, SEM1, SGTA, SH3BGRL, SHARPIN, SIAH1, SIRT1, SIRT2, SKP1, SMURF1, SMURF2, SOCS6, SOCS7, SPOP, SPOPL, SPSB2, SPSB3, SPSB4, STT3B, TBL1X, TBL1XR1, TMEM67, TNFAIP1, TRIM13, TRIM2, TRIM25, TRIM26, TRIM71, TRIM9, TRIP12, TRIP4, TRPC4AP, UBE2A, UBE2B, UBE2D1, UBE2D3, UBE2G1, UBE2G2, UBE2H, UBE2J1, UBE2J2, UBE2N, UBE2S, UBE2W, UBE3A, UBE3D, UBE4A, UBE4B, UBQLN1, UBQLN2, UBR1, UBR2, UBR3, UBR4, UBR5, UBR7, UBXN1, UBXN11, UBXN2A, UBXN2B, UBXN4, UBXN7, UCHL1, UFD1, USP14, VCP, VHL, WDR26, WWP1, WWP2, WWTR1, XBP1, ZNRF1, ZNRF2, ZSWIM8

Column: mmc6.xlsx-Sheet1-Unnamed_7
Genes (212): AGAP3, AKIRIN2, AMBRA1, AMFR, AMN1, ANAPC1, ANAPC10, ANAPC16, ANAPC5, ANAPC7, APC, APC2, APPBP2, ARIH2, ARMC8, ASCC3, ATE1, ATF6, ATXN3, BIRC2, BRSK2, BTRC, CANX, CCDC47, CDC16, CDC27, CLOCK, COP1, CRBN, CSNK1A1, CTNNB1, CUL1, CUL2, CUL3, CUL4A, CUL4B, CUL5, DCAF1, DDB1, DNAJC10, ECPAS, EDEM3, EPM2A, ERCC8, ERLEC1, FAF1, FAF2, FBXL13, FBXL17, FBXL18, FBXL2, FBXL20, FBXL4, FBXL5, FBXL7, FBXO11, FBXO22, FBXO3, FBXO31, FBXO38, FBXO7, FBXO9, FBXW11, FBXW4, FBXW7, GID8, GSK3B, HERC2, HERPUD1, HM13, HSP90B1, HUWE1, IFT80, ITCH, IVNS1ABP, JKAMP, KBTBD2, KCMF1, KCTD13, KCTD2, KLHDC1, KLHDC10, KLHDC2, KLHL15, KLHL18, KLHL2, KLHL20, KLHL22, KLHL23, KLHL24, KLHL28, KLHL29, KLHL4, KLHL42, KLHL5, KLHL7, KLHL8, LRRC75A, LTN1, MAN1A1, MAN1A2, MARCHF6, MDM2, MTM1, NAGLU, NEDD4L, NEMF, NFE2L2, NHLRC3, NPLOC4, NSFL1C, OS9, PCBP2, PCNP, PJA2, PLAA, PPP2CB, PPP2R5C, PRKN, PSMA1, PSMA3, PSMA6, PSMA7, PSMB2, PSMB7, PSMC1, PSMC2, PSMC4, PSMC6, PSMD1, PSMD11, PSMD12, PSMD14, PSMD4, PSMD7, PSME4, PSMF1, RAD23A, RAD23B, RBX1, RFFL, RHBDD1, RHOBTB3, RMND5A, RMND5B, RNF10, RNF103, RNF121, RNF145, RNF170, RNF185, RNF216, RNF34, RNF4, SEL1L, SEM1, SH3BGRL, SHARPIN, SIAH1, SIRT1, SIRT2, SKP1, SMURF1, SMURF2, SOCS6, SOCS7, SPOP, SPOPL, SPSB3, STT3B, TBL1X, TBL1XR1, TMEM67, TRIM13, TRIM2, TRIM25, TRIM9, TRIP12, TRIP4, TRPC4AP, UBE2A, UBE2B, UBE2D1, UBE2D3, UBE2G1, UBE2G2, UBE2H, UBE2J1, UBE2N, UBE2W, UBE3A, UBE3D, UBE4B, UBQLN1, UBR1, UBR2, UBR3, UBR4, UBR5, UBXN2A, UBXN2B, UBXN4, UBXN7, UCHL1, USP14, VCP, WDR26, WWP1, WWP2, ZNRF1, ZNRF2, ZSWIM8

Column: mmc6.xlsx-Sheet1-Unnamed_10
Genes (260): AGAP3, AKIRIN2, AKT1, AMBRA1, AMFR, AMN1, ANAPC1, ANAPC10, ANAPC16, ANAPC4, ANAPC5, ANAPC7, ANKZF1, APC, APC2, APPBP2, ARIH2, ARMC8, ARRB1, ARRB2, ASCC2, ASCC3, ATE1, ATF6, ATXN3, BFAR, BIRC2, BRINP1, BRSK2, BTRC, CALR, CANX, CCDC47, CDC16, CDC23, CDC26, CDC27, CLGN, CLOCK, COP1, CRBN, CSNK1A1, CTNNB1, CUL1, CUL2, CUL3, CUL4A, CUL4B, CUL5, DCAF1, DDB1, DDI2, DERL2, DNAJB12, DNAJB2, DNAJC10, ECPAS, EDEM3, EPM2A, ERCC8, ERLEC1, FAF1, FAF2, FBXL13, FBXL14, FBXL17, FBXL18, FBXL2, FBXL20, FBXL3, FBXL4, FBXL5, FBXL7, FBXO11, FBXO17, FBXO22, FBXO3, FBXO31, FBXO38, FBXO44, FBXO7, FBXO9, FBXW11, FBXW4, FBXW5, FBXW7, FEM1C, GAN, GID8, GSK3B, HERC2, HERPUD1, HM13, HSP90B1, HUWE1, IFT80, ITCH, IVNS1ABP, JKAMP, KBTBD2, KCMF1, KCTD13, KLHDC1, KLHDC10, KLHDC2, KLHL1, KLHL15, KLHL18, KLHL2, KLHL20, KLHL22, KLHL23, KLHL24, KLHL28, KLHL29, KLHL35, KLHL4, KLHL42, KLHL5, KLHL7, KLHL8, LRRC75A, LTN1, MAEA, MAN1A1, MAN1A2, MAN1C1, MARCHF6, MDM2, MIDN, MTA1, MTM1, NEDD4L, NEMF, NFE2L2, NHLRC3, NPLOC4, NSFL1C, OS9, PCBP2, PCNP, PELI1, PJA2, PLAA, PPP2CB, PPP2R5C, PRKN, PSMA1, PSMA3, PSMA4, PSMA5, PSMA6, PSMA7, PSMB1, PSMB2, PSMB7, PSMC1, PSMC2, PSMC4, PSMC6, PSMD1, PSMD11, PSMD12, PSMD13, PSMD14, PSMD3, PSMD4, PSMD7, PSMD8, PSME4, PSMF1, RAD23A, RAD23B, RBCK1, RBX1, RFFL, RHBDD1, RHOBTB3, RMND5A, RMND5B, RNF10, RNF103, RNF121, RNF122, RNF145, RNF170, RNF175, RNF185, RNF216, RNF34, RNF4, RNF41, SEC61B, SEL1L, SELENOS, SEM1, SH3BGRL, SHARPIN, SIAH1, SIAH2, SIRT1, SIRT2, SKP1, SMURF1, SMURF2, SOCS6, SOCS7, SPOP, SPOPL, SPSB3, STT3B, STUB1, TBL1X, TBL1XR1, TMEM67, TRIM13, TRIM2, TRIM25, TRIM26, TRIM9, TRIP12, TRIP4, TRPC4AP, UBE2A, UBE2B, UBE2D1, UBE2D3, UBE2G1, UBE2G2, UBE2H, UBE2J1, UBE2J2, UBE2N, UBE2W, UBE3A, UBE3D, UBE4A, UBE4B, UBQLN1, UBR1, UBR2, UBR3, UBR4, UBR5, UBXN1, UBXN2A, UBXN2B, UBXN4, UBXN7, UCHL1, USP14, VCP, VHL, WDR26, WWP1, WWP2, WWTR1, ZNRF1, ZNRF2, ZSWIM8

Column: mmc6.xlsx-Sheet1-Unnamed_13
Genes (263): AGAP3, AKIRIN2, AMBRA1, AMFR, AMN1, ANAPC1, ANAPC10, ANAPC16, ANAPC4, ANAPC5, ANAPC7, ANKZF1, APC, APC2, APPBP2, ARIH2, ARMC8, ARRB1, ASCC2, ASCC3, ATE1, ATF6, ATXN3, BAG6, BFAR, BIRC2, BRINP1, BRSK2, BTRC, CALR, CANX, CCDC47, CDC16, CDC23, CDC27, CLOCK, COP1, CRBN, CSNK1A1, CTNNB1, CUL1, CUL2, CUL3, CUL4A, CUL4B, CUL5, DCAF1, DCAF12, DCAF13, DDB1, DDI2, DDIT3, DERL1, DERL2, DNAJB2, DNAJC10, ECPAS, EDEM1, EDEM3, EPM2A, ERCC8, ERLEC1, ERLIN1, FAF1, FAF2, FBXL13, FBXL14, FBXL17, FBXL18, FBXL19, FBXL2, FBXL20, FBXL3, FBXL4, FBXL5, FBXL7, FBXO11, FBXO17, FBXO22, FBXO3, FBXO31, FBXO38, FBXO44, FBXO7, FBXO9, FBXW11, FBXW4, FBXW7, FEM1B, GAN, GID8, GSK3B, HERC2, HERPUD1, HM13, HSP90B1, HSPA5, HUWE1, IFT80, ITCH, IVNS1ABP, JKAMP, KAT5, KBTBD2, KCMF1, KCTD13, KLHDC1, KLHDC10, KLHDC2, KLHL1, KLHL15, KLHL18, KLHL2, KLHL20, KLHL22, KLHL23, KLHL24, KLHL28, KLHL29, KLHL3, KLHL42, KLHL5, KLHL7, KLHL8, LRRC75A, LTN1, MAN1A1, MAN1A2, MARCHF6, MDM2, MIDN, MTA1, MTM1, NAGLU, NEDD4L, NEMF, NFE2L2, NHLRC3, NPLOC4, NSFL1C, OS9, PCBP2, PCNP, PELI1, PJA2, PLAA, PPP2CB, PPP2R5C, PRKN, PSMA1, PSMA3, PSMA4, PSMA5, PSMA6, PSMA7, PSMB1, PSMB2, PSMB7, PSMC1, PSMC2, PSMC4, PSMC6, PSMD1, PSMD11, PSMD12, PSMD13, PSMD14, PSMD3, PSMD4, PSMD7, PSME4, PSMF1, RAD23A, RAD23B, RBCK1, RBX1, RFFL, RHBDD1, RHOBTB3, RMND5A, RMND5B, RNF10, RNF103, RNF121, RNF139, RNF145, RNF170, RNF175, RNF185, RNF216, RNF34, RNF4, RNF7, SEC61B, SEL1L, SEM1, SH3BGRL, SHARPIN, SIAH1, SIRT1, SIRT2, SKP1, SMURF1, SMURF2, SOCS6, SOCS7, SPOP, SPOPL, SPSB3, STT3B, STUB1, TBL1X, TBL1XR1, TMEM67, TMUB2, TRIM13, TRIM2, TRIM25, TRIM26, TRIM71, TRIM9, TRIP12, TRIP4, TRPC4AP, UBE2A, UBE2B, UBE2D1, UBE2D3, UBE2G1, UBE2G2, UBE2H, UBE2J1, UBE2J2, UBE2N, UBE2W, UBE3A, UBE3D, UBE4A, UBE4B, UBQLN1, UBR1, UBR2, UBR3, UBR4, UBR5, UBR7, UBXN1, UBXN2A, UBXN2B, UBXN4, UBXN7, UCHL1, UFD1, USP14, VCP, VHL, WDR26, WWP1, WWP2, XBP1, ZNRF1, ZNRF2, ZSWIM8

Column: mmc6.xlsx-Sheet1-Unnamed_16
Genes (266): AKIRIN2, AMBRA1, AMFR, AMN1, ANAPC1, ANAPC10, ANAPC16, ANAPC4, ANAPC5, ANAPC7, ANKZF1, APC, APC2, APPBP2, ARIH2, ARMC8, ASCC2, ASCC3, ATE1, ATF6, ATXN3, BAG6, BFAR, BIRC2, BRINP1, BTRC, CALR, CANX, CCDC47, CDC16, CDC23, CDC27, CLGN, CLOCK, COP1, CRBN, CSNK1A1, CTNNB1, CUL1, CUL2, CUL3, CUL4A, CUL4B, CUL5, DCAF1, DCAF13, DDB1, DDI2, DDIT3, DERL1, DERL2, DNAJB12, DNAJC10, DTX4, ECPAS, EDEM3, EPM2A, ERCC8, ERLEC1, FAF1, FAF2, FBXL13, FBXL14, FBXL17, FBXL18, FBXL2, FBXL20, FBXL3, FBXL4, FBXL5, FBXL7, FBXO11, FBXO17, FBXO22, FBXO3, FBXO31, FBXO38, FBXO44, FBXO7, FBXO9, FBXW11, FBXW4, FBXW7, FEM1C, GAN, GID8, GSK3B, HERC2, HERPUD1, HM13, HSP90B1, HSPA5, HUWE1, IFT80, ITCH, IVNS1ABP, JKAMP, KAT5, KBTBD2, KCMF1, KCTD13, KLHDC1, KLHDC10, KLHDC2, KLHL12, KLHL15, KLHL18, KLHL2, KLHL20, KLHL22, KLHL23, KLHL24, KLHL28, KLHL29, KLHL3, KLHL4, KLHL42, KLHL5, KLHL7, KLHL8, LRRC75A, LTN1, MAEA, MAN1A1, MAN1A2, MAN1C1, MARCHF6, MDM2, MIDN, MTA1, MTM1, NAGLU, NEDD4L, NEMF, NFE2L2, NHLRC3, NPLOC4, NSFL1C, OS9, PCBP2, PCNP, PELI1, PJA2, PLAA, PPP2CB, PPP2R5C, PRKN, PSMA1, PSMA2, PSMA3, PSMA4, PSMA5, PSMA6, PSMA7, PSMB1, PSMB2, PSMB5, PSMB7, PSMC1, PSMC2, PSMC4, PSMC6, PSMD1, PSMD11, PSMD12, PSMD13, PSMD14, PSMD3, PSMD4, PSMD7, PSMD8, PSME4, PSMF1, RAD23A, RAD23B, RBCK1, RBX1, RFFL, RHBDD1, RHOBTB3, RMND5A, RMND5B, RNF10, RNF103, RNF121, RNF145, RNF170, RNF175, RNF185, RNF216, RNF34, RNF4, RNF41, RNF7, SEC61B, SEL1L, SELENOS, SEM1, SH3BGRL, SHARPIN, SIAH1, SIAH2, SIRT1, SIRT2, SKP1, SMURF1, SMURF2, SOCS6, SOCS7, SPOP, SPOPL, SPSB3, STT3B, TBL1X, TBL1XR1, TMEM67, TMUB2, TOPORS, TRIM13, TRIM2, TRIM25, TRIM26, TRIM9, TRIP12, TRIP4, TRPC4AP, UBE2A, UBE2B, UBE2D1, UBE2D3, UBE2G1, UBE2G2, UBE2H, UBE2J1, UBE2J2, UBE2N, UBE2W, UBE3A, UBE3D, UBE4A, UBE4B, UBQLN1, UBR1, UBR2, UBR3, UBR4, UBR5, UBR7, UBXN1, UBXN2A, UBXN2B, UBXN4, UBXN7, UCHL1, UFD1, USP14, VCP, VHL, WDR26, WWP1, WWP2, WWTR1, XBP1, ZNRF1, ZNRF2, ZSWIM8

Column: mmc6.xlsx-Sheet1-Unnamed_19
Genes (301): AGAP3, AKIRIN2, AMBRA1, AMFR, AMN1, ANAPC1, ANAPC10, ANAPC16, ANAPC4, ANAPC5, ANAPC7, ANKRD9, ANKZF1, APC, APC2, APPBP2, ARIH2, ARMC8, ARRB1, ASCC2, ASCC3, ATE1, ATF6, ATXN3, AUP1, AXIN1, BAG6, BFAR, BIRC2, BRINP1, BTRC, CALR, CANX, CCDC47, CDC16, CDC23, CDC26, CDC27, CDC34, CLOCK, COP1, CRBN, CSNK1A1, CTNNB1, CUL1, CUL2, CUL3, CUL4A, CUL4B, CUL5, DCAF1, DCAF13, DDB1, DDI2, DDIT3, DERL1, DERL2, DMAC2, DNAJB12, DNAJC10, ECPAS, EDEM1, EDEM2, EDEM3, EPM2A, ERCC8, ERLEC1, ERLIN1, ERLIN2, FAF1, FAF2, FBXL13, FBXL14, FBXL17, FBXL18, FBXL2, FBXL20, FBXL3, FBXL4, FBXL5, FBXL7, FBXO11, FBXO17, FBXO2, FBXO22, FBXO3, FBXO31, FBXO38, FBXO44, FBXO7, FBXO9, FBXW11, FBXW4, FBXW7, FEM1C, GAN, GID4, GID8, GSK3A, GSK3B, HERC2, HERPUD1, HM13, HSP90B1, HSPA5, HUWE1, IFT80, ITCH, IVNS1ABP, JKAMP, KAT5, KBTBD2, KCMF1, KCTD13, KCTD2, KCTD5, KEAP1, KLHDC1, KLHDC10, KLHDC2, KLHL11, KLHL12, KLHL15, KLHL18, KLHL2, KLHL20, KLHL21, KLHL22, KLHL23, KLHL24, KLHL28, KLHL29, KLHL3, KLHL42, KLHL5, KLHL7, KLHL8, LRRC75A, LTN1, MAEA, MAN1A1, MAN1A2, MAN1C1, MARCHF6, MDM2, MIDN, MTA1, MTM1, NAGLU, NCCRP1, NEDD4L, NEMF, NFE2L2, NHLRC3, NPLOC4, NSFL1C, OS9, PCBP2, PCNP, PELI1, PJA2, PLAA, PPP2CB, PPP2R5C, PRKN, PSMA1, PSMA2, PSMA3, PSMA4, PSMA5, PSMA6, PSMA7, PSMB1, PSMB2, PSMB5, PSMB7, PSMC1, PSMC2, PSMC3, PSMC4, PSMC6, PSMD1, PSMD11, PSMD12, PSMD13, PSMD14, PSMD2, PSMD3, PSMD4, PSMD6, PSMD7, PSMD8, PSME4, PSMF1, RAD23A, RAD23B, RBCK1, RBX1, RFFL, RHBDD1, RHBDD2, RHOBTB3, RMND5A, RMND5B, RNF10, RNF103, RNF121, RNF139, RNF145, RNF170, RNF185, RNF216, RNF34, RNF4, RNF41, RNF7, RPE, SEC61B, SEL1L, SELENOS, SEM1, SGTA, SH3BGRL, SHARPIN, SIAH1, SIAH2, SIRT1, SIRT2, SKP1, SMURF1, SMURF2, SOCS6, SOCS7, SPOP, SPOPL, SPSB1, SPSB2, SPSB3, STT3B, STUB1, TBL1X, TBL1XR1, TMEM67, TMUB2, TOPORS, TRAF4, TRIM13, TRIM2, TRIM25, TRIM26, TRIM38, TRIM9, TRIP12, TRIP4, TRPC4AP, UBE2A, UBE2B, UBE2D1, UBE2D3, UBE2G1, UBE2G2, UBE2H, UBE2J1, UBE2J2, UBE2N, UBE2S, UBE2W, UBE3A, UBE3D, UBE4A, UBE4B, UBQLN1, UBQLN2, UBR1, UBR2, UBR3, UBR4, UBR5, UBR7, UBXN1, UBXN11, UBXN2A, UBXN2B, UBXN4, UBXN7, UBXN8, UCHL1, UFD1, USP14, USP44, VCP, VHL, WDR26, WWP1, WWP2, WWTR1, XBP1, ZFAND2B, ZNRF1, ZNRF2, ZSWIM8
